Paper: PMC12115691
Source: Rummagene, which extracts columns of genes from supplementary tables. Genes are given as human symbols even where the study used another organism, and not in the table's order.

Column: vetsci-12-00508.nxml-Table_4-Direction_6
Genes (11): ABCB11 LRTM3 METTL21C ERICH2 FAM149B1 LRP2 ERCC5 NUDT13 BIVM ECD MYO3B

Column: vetsci-12-00508.nxml-Table_4-Ex-on
Genes (8): GLYAT CGA AGT AGA FLVCR2 DOCK11 MPG UGT8
